Paper: PMC10352493
Source: Rummagene, which extracts columns of genes from supplementary tables. Genes are given as human symbols even where the study used another organism, and not in the table's order.

Column: fonc-13-1188579.pdf-5-Gene
Genes (17): ACTG2, AHNAK2, ALDH1A2, ALX4, CACNA1H, COL17A1, FLNC, GABRA2, GPR88, IGF2, JPH2, KERA, MCOLN3, MMP3, MYH11, SYNM, TNC

Column: Table_3.xlsx-Sheet1-Unnamed_4; Table_3.xlsx-Sheet1-Unnamed_5
Caption: previously reported in other cancers as they had available COSMIC Genomic Identifiers (COSV) ( **Supplementary Table 3**)  Click here for additional data file
Genes (194): ABL1, ABL2, ACKR3, ACSL3, AFF1, AFF3, AKT3, ALK, ANK1, APC, AR, ARHGAP26, ARHGEF10, ARID1A, ARID2, BAZ1A, BCL11A, BCL11B, BCL2, BCOR, BIRC6, BMPR1A, BRAF, BRCA1, BRIP1, BTG2, BUB1B, CACNA1D, CAMTA1, CARD11, CASP8, CBLB, CCDC6, CCND3, CDC73, CDH1, CDH11, CDH17, CHD4, CHST11, CNOT3, CNTNAP2, CREBBP, CRTC1, CSMD3, CTNNA1, CTNNA2, CTNND1, CTNND2, CUX1, DCC, DDX10, EBF1, ECT2L, EED, EGFR, EIF3E, EP300, EPHA3, EPS15, ERBB4, ERCC2, ERG, ESR1, ETV1, ETV6, EXT2, FAM135B, FANCD2, FAT1, FAT3, FBXW7, FHIT, FKBP9, FLT3, FOXO3, FUBP1, GMPS, GPC3, GPC5, GPHN, GRIN2A, HLA-A, HOOK3, HOXA9, HRAS, IKZF1, IL7R, JAZF1, KAT6B, KDM6A, KDR, KIAA1549, KIT, KMT2C, KTN1, LARP4B, LCK, LHFPL6, LRP1B, MALT1, MAML2, MAP2K4, MAP3K13, MB21D2, MDM2, MECOM, MET, MGMT, MLLT10, MRTFA, MSH2, MSI2, MTCP1, MUC16, MUC4, MYCN, MYH11, MYH9, NBEA, NCOA4, NFATC2, NFIB, NPM1, NRG1, NSD1, NSD2, NTRK3, NUP98, P2RY8, PABPC1, PBRM1, PBX1, PDE4DIP, PDGFB, PMS1, POLE, POLQ, POT1, POU2AF1, PPFIBP1, PRDM1, PREX2, PRKCB, PRKD1, PTEN, PTK6, PTPRC, PTPRD, PTPRK, PTPRT, RAD17, RAD51B, RBM10, RGS7, RMI2, RNF213, ROBO2, RPN1, RUNX1, RUNX1T1, SDHA, SETD2, SFRP4, SHTN1, SKI, SMC1A, SPECC1, SRGAP3, SRSF2, SS18, STAG1, STAG2, STAT5B, SYK, TCF12, TCL1A, TERT, TET1, TOP1, TP63, TRIP11, TRRAP, TSHR, USP8, VTI1A, WRN, YWHAE, ZBTB16, ZEB1, ZFHX3, ZNF331, ZNF429, ZNRF3
